Gene lists read by software from the paper's tables and supplementary files (Rummagene). Names were converted to human gene symbols, whatever the organism studied; row order is not kept.

Genes (59): MLPH, NFIB, KRT15, CCL28, TFF3, MYEOV, MIF, XBP1, ADIRF, COX6C, NDUFC2, TMSB10, PLK2, TFF1, CD24, CCDC144A, GABRP, CLU, TACSTD2, ELF5, STARD10, JUN, TLE4, DHRS2, ERBB2, SFRP1, CHD9, CXCL2, MAML2, HSPB1, ANKRD30A, CCN1, PPP1R15A, SOD2, AMD1, METRN, KIT, AGR2, DST, TMSB4X, PHLDA1, SERF2, GOLGA8A, DIO2, ID4, PIK3C2G, AFF3, MFGE8, SLC25A37, CRIP1, DMD, MIEN1, FOSB, C19orf33, SOX9, YBX3, SGK1, ITPR2, FGD3
Column: ADVS-10-2205395-s004.xlsx-BMS-Data_S6_Top_65_genes_for_BMS_score_in_Spatial_transcriptome_dataset
Caption: Among the top 65 genes, 26 were upregulated in the metastatic cell group (Data **S6**)  Supplemental Dataset 6  Click here for additional data file

Paper: PMC9951304 (part 3 of 3)
